Gene lists read by software from the paper's tables and supplementary files (Rummagene). Names were converted to human gene symbols, whatever the organism studied; row order is not kept.

Genes (1932): PTK7 S100P CST3 TMPRSS2 SLC3A2 GPI C6orf120 DYNLL1 LTBP4 TMUB1 RAC2 APOO CD55 SAA4 SERPINB5 YIPF3 SUSD5 SERPINA4 TKFC SHMT1 CKB PGA3 HADHB COL1A1 CAPZB CDH19 PSMB1 F11R PDGFA ICAM2 FBN1 GP5 UMOD VSIG2 PRSS23 MGAT1 DLST CD44 YME1L1 GDF15 EIF6 FBP1 UFM1 CRELD1 LGALS9 CXADR LSM7 NAGPA HMCN1 CHMP1B CFH ARPC5 ATP1A1 DAG1 EPB41L2 PPIC CALML5 PRKAR2A GORASP2 AGRP WAS MAP2K1 SLC39A14 PRG4 WDR1 RTN1 CPPED1 SLC12A1 NPC2 PARK7 QPRT PGAM1 TINAG RBP5 SCGB2A2 DYNLRB1 FCER2 UNC5D VCP RGMA PHGDH RESF1 AHCY CMBL NSFL1C PCMT1 IL18 CAPG CCL25 CADM3 S100A7 CLN5 PLXDC1 FTCD FGD2 PDZK1IP1 EDNRB FABP5 NCAM2 SPINK1 SLC10A5 PPL PCDHB16 LRRFIP1 SHBG MMP9 HAVCR2 MEPE ATP6AP1 F13A1 SIAE NOTCH1 FAM151A CALU MMP23B WARS1 ACP3 CHL1 MGAM PI16 PPBP OBSCN BBOX1 MAN1B1 ADAMTS1 ZG16B SKP1 EMILIN2 CAMP SAA1 KNG1 RAB7A DDX46 FLRT2 HLA-B FBLN5 COX5A CP ARPC3 TPI1 C4BPA GDI2 ACO2 SOST CD2AP COL4A2 SPAG9 ANGPTL1 TOMM22 CHODL CDC5L KIRREL1 TFF3 NME1 AGA LRP1 RARRES1 SPTBN1 YWHAB CD5L KLK1 ENO3 BHMT SERPINB13 TUBB4B LFNG CD300LG ANXA3 SORCS1 CCT6A SBSN CTTN TUBA1C HNRNPD TGFBR2 NCR3LG1 SLAMF6 IGLL5 SORCS2 IHH MAPRE1 PTGFRN TIMM13 EFNA5 COLEC12 ALDOC MUC5AC LPA FBLN2 CD83 SERPIND1 CHGA KLK6 COL4A5 HPGD ENO1 LCAT RPLP1 PRSS3 LAG3 APOE CREB3L3 DCTN1 PPIB FETUB DNAJB1 FKBP11 EIF4H NRK CALML3 CTSS ACAN PTPRS GP6 CPN1 PTPRG CRYL1 LAP3 F7 SF3B2 TACC2 PFDN5 LAMB3 PEBP4 CTSF PTGR1 ATP5F1A TPM3 ALDH4A1 RPLP2 RNASE3 SFRP1 TGOLN2 FGFBP2 CADM4 MASP1 PRND MME PFN2 F9 LGALS3 RNASE1 TGM2 OSCAR SORCS3 CFB HMGCL HMGN2 CAST WIPF2 GALNS LAMP3 TNFRSF11A TOR1AIP2 ACP2 FOLR1 TRIM28 THBS1 SORT1 NDUFA7 VIPR1 INTS12 GHR TMPRSS13 PGK1 BCAM IMMT SCNN1G CREG1 CS NCMAP SUSD2 RRP1 SERPINA5 ZSWIM9 PCSK1N CEL GLG1 CCT5 PGC S1PR1 PRCP EFNA1 MBP PGRMC2 CD27 PSME1 CALB1 DSG1 FAM3C LAMB2 NAGLU F12 MANBA HEXA CPA1 SOD3 MZB1 EPCIP APOL1 ATP5PF SFPQ HMGA1 CDH13 CBR1 ARPC2 APOA2 CD99 IL10RB APOF RNF150 ANXA2 APOM AKAP12 OIT3 HNRNPC CD7 SUOX DAP TNS1 NPEPPS CD46 FSHB S100A2 SLC25A6 MYCBP TREML1 SULT1A3 YWHAZ SDC1 ABHD14B ROR2 PLTP INHBA LRRC15 VSTM1 AIF1 LCN2 NHERF1 BTN2A2 CD248 IGFLR1 CACNA2D1 EPHA10 ANGPTL4 VWF TMEM256 NUDT1 TXN2 TMED1 TMEM106A YWHAQ BID MUC12 SGSH JAM3 H1-2 OLFML3 AKR1A1 CDH5 CRYAA QPCT A2M PRNP APRT CDH2 CD84 PCDH19 LY6D PSMC2 MUC20 CRNN ASGR1 MAPK3 LMNB1 RPL23 TSG101 HBB HNRNPM PRSS2 PCDH9 NECTIN4 DDX17 PCBD1 DSTN CHMP2A SPOCK2 ELOC RNF128 SORD ACTA2 OXT MYL12B AMBP TAGLN2 CA2 HLA-DRA APOD VDAC1 SPRING1 MAG TNC DLD ALCAM BAG6 PLXNB2 GOT2 PPP1R2 RAB14 RPL12 GSN EIF2AK3 AJAP1 PEPD LSMEM2 ARHGDIA PPA1 GDA UQCR10 LINGO1 CANT1 INSR BIN1 EPCAM APLP2 ATP6V1B2 PTRHD1 VAMP2 ECE1 GCHFR APP HSPA8 RALY SMPDL3A KHDRBS1 HMOX1 TUBB CCDC126 APOC3 ST3GAL6 ST13 CD33 SERPINB1 MSRA INAFM1 PCDHGC3 SOD2 GALNT18 EPHX2 SLURP2 RASGEF1C MST1 GGCT GLOD4 SNED1 TMEM106B VPS29 VSIR ACE CPNE3 GALM PSMA5 FCGR3B NDRG2 HSPG2 INHBB HMGB1 OMG H4C16 CRTAC1 NPTXR TRIM25 CRB2 IFI30 RPL23A BAG3 GASK1B MARCKSL1 CPM LAMC1 CEACAM8 SOD1 HBG1 PRTN3 FGFR4 YBX3 CA4 H2AZ1 MB WFDC1 CBX3 FAT3 U2AF2 FRRS1 APOC1 ADGRF5 AZGP1 PAPPA2 DAB2 TMPO SARNP HCLS1 SNAP23 LAMA2 FGFR3 FH MFAP5 LTBP1 ANPEP ADAM10 ETFA DCHS1 TOLLIP ACVR1B AK2 HNRNPL COL5A3 CTBS CFHR3 GOT1 EIF4A1 PSAT1 TBC1D10B TMED7 PLA2G15 OGFOD3 GPX1 FURIN CYB5A KLK11 H1-0 CDH6 IGFBP1 PDGFRB NONO C4BPB IGF2 GCG CCT4 SEMG1 SGCA JAML IL2RB KAZALD1 ANXA6 PIAS2 MYDGF ADIRF HS6ST2 IL6ST CYTL1 MNDA SDK1 CD99L2 CNTN4 MYL3 ACOT4 TNRC18 LOXL1 GAS6 MMP14 SRGN MGP NUDT5 SLK SLC24A2 LAMA5 HSPB1 ARHGAP17 CLIC4 NSG1 UBQLN2 OLFM1 RAB15 PKLR DERPC CD58 VTA1 CLEC3B PFDN1 UBB SIK3 LRP11 ICOSLG CRK SIGLEC1 SH3BGRL NAXE NAAA TSPAN3 FZD7 DYNC1I2 CASP14 CLSTN3 PDZK1 PRDX2 VIT FGFR2 ABCA1 PRDX6 CD59 PGD C1orf210 AIF1L LCN1 RAB5C LAMP2 TTC12 MEP1A SPARC COX4I1 EPDR1 RPEL1 SCNN1A OXSR1 PI3 SPTAN1 ACTN4 PPP1R14B RAB1A CSTB ANP32A RAB25 TMOD3 CPB2 MUC13 RNASE6 TXNDC5 EIF5A C4A LSM8 SSR1 KLRK1 CXCL1 GMFG CEACAM5 IGFBP5 FCN2 EPB41L3 NQO2 SCRN2 ST6GAL1 MELTF BLVRB IST1 EVPL PTPRN2 ADGRL1 ENPEP NAGA MRC2 DPP4 PAK6 DNASE1L1 CLTC LRP10 MADCAM1 FRRS1L CCN5 CFHR4 LRRN4 GRHPR DNM2 GCA NOP9 COL6A1 GAST ADSS2 GLO1 PROM2 RELT HTR7 TNFSF13B ITFG1 UCHL3 COL5A2 PDLIM5 LILRA1 SELPLG TMED9 GYG1 PFDN4 NEO1 SMR3B CTSG PEA15 TXN IGFBP6 EEF1A1 SEL1L PTER AAK1 CORO1A CRISPLD1 PRELP GNPTG ATP1B1 EGF LAYN NECTIN3 DCTN2 RNASE2 MAP4 TUFM SHISA6 HPN CSE1L CTHRC1 ADGRB2 PRRT3 C3AR1 TBC1D30 HBZ S100A10 SMO AMY2A RPL37A SEC16A TPST2 MAN1A1 NPTN ILF2 H2AC8 JCHAIN ITGA7 B4GALT1 ITGAM LILRA5 PAXX DNAJB2 MSMB PEF1 QDPR FXYD2 BOC GALK1 ADAMTS2 RAN DPP3 RBP4 APBB1IP TFF2 TLN1 PCYOX1 PSCA PIGR TMEM25 VCAN TFR2 PTTG1IP EFHD2 SERPINB3 LMAN2 TLR2 SIRPB2 SLC3A1 ADAM22 HRC INAFM2 RPS25 DNASE1 TCN1 YAP1 CILP CD276 DPP7 NUCB2 CHMP5 GINM1 ADD3 PCDHGA9 GPRC5B HJV ITIH1 AGTR1 IP6K1 ACY3 PKM UCHL1 TMEM51 MGAT5 LYPD2 CTSL GSTA1 ARLN SPARCL1 GSR ATP6V1F TPM4 RAP1B NCAM1 MMRN2 CADM2 CD93 KCNE5 TMEM273 SERPINA1 CAPZA1 BDH2 HTRA3 C4B_2 CSTA GOLIM4 ACE2 BHMT2 DCXR CCL14 CA12 PSMD9 RAB11B TKT ZNF185 NECTIN1 RPL5 MYH11 RPS18 SERPINB4 RPS10 VAT1 STIP1 ANXA5 HSP90AA1 BCAP31 PYGL GSTO1 EIF4G1 C2 LAMA1 CTSC VPS4B NPY SLITRK4 SUGT1 CAD PI15 FNDC4 GIP PRKCSH GDF10 GGACT FSTL3 MED25 C1RL GDF7 CTSH ALDH9A1 VTN PDIA3 ASAH1 PCBP2 MAN2B1 ITLN1 PTGDS SCAP VWA1 C3 CEACAM1 COL18A1 DDAH2 COL28A1 GNG12 PCDHGB5 PABPC1 CHMP2B VDAC2 PLXNA1 PADI4 SELENOP CCT8 CNN3 CNNM3 PODXL HPX COL6A2 WASL MTPN ALPI RNASET2 SORL1 CDH3 UQCC4 APLP1 MLEC IDUA HEPACAM2 ALPL CRYAB SUMO3 AGER LIFR ECM1 FBN2 DDT VIM CDV3 AHNAK COLEC10 TNFRSF19 LYPD3 ALAD PLAUR DDAH1 KPNB1 SPPL2A PCDH1 LUM LAMP1 TYMP PCDHGC5 PNPO AFM RPS19 PGM1 MAGEB3 ROR1 MPZ GPR37L1 SFTPB FLNC BTD PDCD1 F10 SH3BGRL3 PSMA1 ADRM1 MIEN1 NEGR1 ECH1 TMEM108 HINT1 ABCA2 ASL COMP GOLM1 HSPA1A BST1 TUBA4A SNCG MAPK1 ILF3 VSIG4 TMSB10 CALR MLN PAK2 PSMD4 SPOCK1 CNOT12 ROBO2 GPX3 ECRG4 AKR1B1 DNASE2 SYPL1 PF4 MMP8 VGF ROBO4 CRYM PGLYRP2 CALCA CUBN CLIC1 ACP1 DNAJC3 ADIPOQ HNRNPK HEXB ACTG1 AAMDC SPRR3 DPYS EEF1B2 NIBAN2 PGLS APOA4 MIA3 SMPDL3B BAIAP2 DLAT CHGB BST2 H1-4 NT5C GPR180 LCP1 C16orf89 LOX SET LY6H ANXA1 CRKL TNFRSF12A CLTB RPS2 MXRA5 MMP24OS GAS1 PHPT1 ECHS1 EZR HBA2 ARF3 LRG1 SLC12A2 PCDHA6 CYSTM1 CTSA HAGH SELL HNRNPA1 MFGE8 GLTP PRAP1 MCAM ARSB AHCYL2 SCG2 PKP3 AIFM1 MSN ICAM1 WIPF1 SCN3B JAG1 ABI3BP SCGB1A1 CLEC5A CFHR2 PCDH7 GUSB CXCL12 PTPRJ COL12A1 DBI STK4 SUMF1 EFEMP1 EMCN FDCSP TNXB TAF10 CTSZ LSP1 GRN TXNDC17 COCH HP1BP3 TRIO HSPB6 HSBP1 GPD1 CCNC ATP5F1D BTN3A3 CDH8 PLIN3 FABP1 PRRT4 ENSA NID2 ART4 HACD1 DPY30 CHCHD10 RNF149 ANGPTL6 USP14 FAM234A PDLIM3 XRCC6 AMY2B BASP1 SPON2 CARHSP1 DEFA6 HSPA13 RPS3A AGO2 HSPA4 ZNRF2 RAD23B HSP90B1 ACTB VWA7 TAF15 FABP2 COTL1 TTR COL5A1 IGFBP2 S100A12 IVL PA2G4 LTBP2 DSG3 SNX33 COL1A2 IL1R1 KIT FAM174A GAA KCTD12 PCOLCE IGFBP7 KHSRP ERP44 TIMP1 ADGRG1 TAC3 B4GAT1 GANAB SNRPA FCAMR GBA1 IL1R2 LMNB2 CHMP4B GSTA2 HNRNPH3 CDH15 SLURP1 H1-3 DCD MIA2 ALDOA CNTN6 MINPP1 GGH SHISA5 RPL4 EPS8 GGT6 AGT LDHB EEF1G PDZD7 EMID1 RPS21 TPT1 APOH NAPRT ARPC5L GPC3 NAMPT SLC38A10 PSMB6 IL17RC HPCAL1 NOTCH2 CLEC4G RBMX GPC4 CD163 TCN2 RCSD1 SPINT2 DNPH1 COL6A3 VSTM2A AMY1B LAIR2 AGRN ERMAP HYOU1 CLMP CDC37 RDX FAM107B F2 CA1 ISM2 SLC39A5 IGFALS SERPINI1 FGA RAMP3 VAMP8 DENND1A NPR1 AQP1 AMN ITGB1 GNB1 CUTA ART3 SACS RANBP1 LRCH4 CRIP2 HLA-E LYNX1 SERPINC1 NTM DHRS4 SAA2 TAX1BP3 PLXND1 GUCA2B PTPRN ADM FDX1 SRI ELANE FMOD CILP2 PTPRK ST6GAL2 STMN1 CTSO RPS12 GNG5 RAB2A ADAMTS5 CELSR2 AGFG1 LILRB4 NPNT MASP2 PFDN2 KITLG GC DSG2 RTN4 JSRP1 A1BG ATP6AP2 HEG1 KLHL6 SLITRK1 PTPRD BROX ARMH4 IGDCC4 NACA CADM1 UBA1 BOLA2B MDH2 NAPSA PLAU GNG10 AK1 BCAS1 MMRN1 FLNB FLNA SIRPA MUCL1 PRAM1 LILRA6 SEZ6L2 ADAMTSL2 EML4 MVP DCBLD2 SCAMP3 HRG NEU1 PDGFB TNFRSF21 LTA4H IGF2R PDIA6 CD34 CDH16 RPLP0 ENDOD1 PSMD2 ILDR1 MYOC LYPLA1 DSC1 RTN4RL2 C1R CAPN1 CNTFR CREB3L2 CDHR2 HSPA9 APCS LSM3 TFG BNC2 CSPG4 ATF6B KHK TPST1 WFDC2 HLA-A RNF130 GPRC5C GM2A ICAM3 RPS13 STX7 HSPE1 CNDP1 SPINK2 MEGF8 CNDP2 HSP90AB1 HYAL1 PCDHA12 ADAM9 CCT7 UGP2 AKR7A3 IGSF8 PDCD1LG2 CREB3L4 GOLM2 ORM2 LYVE1 PRG2 TIMP3 VSIG10L MBTPS1 S100A8 PTPRF DMBT1 EXTL2 SEPTIN7 PTPRC TUBA1B ICAM4 YWHAE FCGBP HADH LRP2 ATRN SUCLG2 CCN1 CCT3 ESD JPT1 FBLN1 TBCA CANX CLSTN1 ALDOB CLEC7A SPINT1 CD109 ASGR2 LRRC19 SLC2A1 ZBTB48 SYNE2 RRAS PRH2 CRYZ GLIPR2 STC1 FCGR3A TOR1AIP1 S100A4 TIMP2 NID1 SERPINA6 IFI27 PABPN1 ATOX1 ERH LAMTOR5 MARCKS ITCH ITIH3 LAMA4 PAFAH1B3 PDCD6IP KIAA0319L RNF13 CALM1 COX16 VASN CD47 FARSA TSTD1 F11 APOB RPN1 GPA33 BANF1 HSPA5 NRXN1 KLK3 THPO GSTM3 LGALS7B OGN SERPINF2 THBS4 ACTR3 GSTP1 ARL3 DBN1 CD36 FABP3 SNAP29 A2ML1 PRR4 LSAMP MANSC1 BSG XG EEF1E1 COL15A1 PYCARD CFI ETFB CRIPTO LMNA IGLL1 CDH1 PGRMC1 CDH17 PCDHB5 MAPK1IP1L PCOLCE2 GP1BA DDR2 GNAI2 NIT2 SFN CTNNA1 CD209 FCN1 TYRO3 SERPINA7 GFAP JPT2 COMT EPHB4 TRIM29 ARSF HBD TOM1 ITIH4 SLC10A3 FCER1A ITGB2 OPCML MSLN B2M MUC5B FAM20C EFCAB14 PROM1 BCAN MPO FAT4 COL8A1 EPS8L2 CGREF1 HP CPN2 FGFR1 CLTRN PECAM1 ASRGL1 SECTM1 SLC7A2 RCN3 IL6R NEDD8 ALDH2 CD177 GAPDH GGT1 EDN3 TRIR FKBP1A H2BC12 P4HB ECI1 TRIL PROCR THRAP3 SERPING1 CD9 PNP EPHA7 LPL ADAMTSL4 PLXDC2 KRT18 NBL1 LAMB1 TSC22D1 SCARA3 MUC1 MYL6 PTPRM LBP IL18BP PGLYRP1 LGALS2 HTRA1 MDH1 CTSB MYLK NPR3 RPSA2 CSPG5 CAP1 CRB3 MTURN GLA NPM1 PPP6R2 IGFBP3 RAB11FIP1 FUCA2 ENG SLC25A5 SPP1 CMPK1 S100A1 GRB2 CHP1 TOMM70 SERPINA3 NCSTN CST6 PRDX5 DDC GPC1 CNTN2 CLEC10A TTN TPD52 PPT2 PVR CPQ C1orf116 UQCC3 ATP10A GFRA1 ADH5 ACO1 HNRNPH1 TGFBR3 B3GNT2 CD300E CRTAP CNR1 SUB1 TINAGL1 COA3 ATP6V1G1 F5 TCP1 H1-5 SDCBP CD74 MYH9 ABCC2 SNRPD3 BIN2 SHISA7 ADGRE5 CST2 RAB4B VNN1 HNRNPUL1 TJP1 EIF4B RNASE7 CRIP1 PDCD5 ALDH1A1 EEF1D DBNL MPZL1 ACTR2 MMP7 H3-7 NECTIN2 CTSD CDC42 NHLRC3 PLG CCK HNRNPA2B1 HGFAC UBE2N GUCA2A NRAS MERTK GNS LMAN1 ARHGDIB NNT BKGD RHOA HMCN2 OLR1 CSF1R ABRACL RETN ALDH1L1 STOM CAT GPR37 ATP6V1E1 ANXA11 PPP1R14C RIDA AHSG CLTA COL2A1 MTHFD1 SDC2 S100A6 PVALB CLU XPNPEP2 C1orf56 GLRX GNPDA1 PEX19 PCBP1 DSC2 GP2 PAPLN SDF4 BLMH LAIR1 EMC7 UFD1 HMGB2 IDH1 DPT ANTXR1 FAM3B L1CAM PFN1 FUCA1 RARRES2 CGA PSMA7 COX5B PENK EPHA1 IQGAP1 DNER SIRPB1 C9 ZNF207 PXDN MAT2A EEF2 CPVL SERPINF1 ZYX PTMA COPG1 ITIH5 ARG1 PODXL2 DSP BMPR2 PPP2R1A THY1 KREMEN1 PCDH12 S100A9 PTPRZ1 CFL1 VPS4A S100A13 GLTPD2 TALDO1 CRISPLD2 CX3CL1 COL17A1 VASP PAFAH1B2 SF3B1 ASS1 VTI1B AHNAK2 FZD8 ABHD14A COL14A1 OMD PROZ PBLD ADGRG6 FAM3D FSTL1 SPINK5 CHMP1A MXRA8 CST5 THSD4 CAPN7 HNRNPU AXL EPHB3 PRDX3 FUBP1 SCUBE1 DKK3 STAT1 GSS HLA-C FTH1 STAB1 FTL IL1RAP SLAMF1 FGB SRSF1 PRADC1 GPNMB C6 SULF2 SDK2 RPS3 SRSF3 H3C12 GLB1 PAM UBQLN1 PLXNB1 PLS3 LASP1 ACSS2 UPK3A CST4 NXPH4 EEA1 S100A11 VTCN1 TWSG1 XYLT1 PDLIM2 UBE2L3 ORM1 KLK2 HNRNPA3 AOC1 PDCD6 PSAP PRSS8 LGALS1 PDGFC NCAN PLD3 WSCD1 RTN4R INHBC OAF RCN1 DEFB1 ADAMTS17 CAPNS1 MYH8 SELENBP1 LPP PPT1 TACSTD2 THBD EPHB6 NUCB1 LDHA VMO1 IDH2 SLC15A2 RWDD1 IL1RN PI4K2A RCC2 SEMG2 ATRAID SCEL C8B PCK1 TMSB4X ELFN1 SCN1B COL3A1 IGFBP4 ALDH6A1 HAVCR1 EMC10 PIP FGG PPIA CDH20 ISLR HILPDA DPYSL3 ATP5F1B SERPINB12 PDGFRA CLEC14A FGL2 FBP2 B4GALT3 ITIH2 RNH1 ELOB LYPD1 SCPEP1 ARSA CDH4 EFEMP2 HSPD1 VCL FREM2 PLBD2 FCMR BGN CDH11 MMP16 CLUL1 ATP6V1A CLPS TCAP C1S GFUS ANGPTL3 FOLR2 MPST PDLIM1 GPD1L TNR AKR1C3 IL13RA1 LSR LTF AEBP1 FN1 AKR7A2 CSF1 EMILIN1 NUTF2 LCE6A NPPA RPS7 FNBP1 DPEP1 LYSMD3 ACAT1 CELA2A ARPC1B PCDHB4 WASF2 CAPS SRPX ACY1 DDI2 NRXN3 YWHAG CZIB YBX1 MAN2B2 NAP1L4 CHMP6 TPD52L2 CUEDC2 PIK3IP1 PON1 APOA1 HEBP2 IFNAR2 C7 FCGR2A EHD1 DDR1 CCS DLK1 HNRNPF CNTN1 SST SLIT1 AZU1 SNX18 LYZ CFD KIAA1549 FBLN7 NOTCH3 HPRT1 CD14 NUCLEOLIN COX6B1 CDH22 CDHR5 DSC3 PLEC PILRA MYH7 AQP2 SERBP1 VCAM1 TMED4 TF PDGFRL CEACAM6 REG1A NENF CETP NME2 OLFM4 HNRNPDL CEACAM7 PEBP1 ANGPTL2 LGMN QSOX1 ACTN1 LGALS3BP PRDX1 TPP1 CD200 NCF2 EFNB1 CCT2 SCARA5 CPE ESAM CFL2 CD38 MIF IMPA1 UNC5C APOC2 SDC4
Column: 12883_2025_4623_MOESM1_ESM.xlsx-Sheet1-Supplementary_table_1_List_of_identified_urinary_proteins

Genes (211): GFUS LGALS2 TMEM106A TCAP GAST GLOD4 PCDHB4 OAF SCRN2 MUC13 BOC BCAP31 LAMB2 PSMC2 CTHRC1 NNT RBP5 MBP QPCT PI4K2A PCOLCE2 LAMA1 CD34 CHCHD10 SLC2A1 ATP1A1 IHH STAT1 PADI4 PTPRN2 RPL12 KIAA1549 IST1 TPD52 RGMA RPL23A PRND COX4I1 SORL1 DNAJC3 KREMEN1 LRCH4 FAM3D NCF2 LAMB3 ETFA XRCC6 CLUL1 ARPC2 LRRFIP1 COL8A1 ANGPTL4 PPP1R14C CCK MYL3 ATP5F1D CCL14 IGDCC4 EEF1E1 SPAG9 FRRS1L PRDX3 TACC2 PSMB6 PCDHGB5 HPCAL1 PTER DBN1 SLC10A5 CHMP6 UQCC4 KAZALD1 AQP1 EPB41L2 FBLN2 RPS25 RPS21 ATRAID THPO ART4 CPB2 BROX UBQLN2 CCT3 PSMB1 HPRT1 HMOX1 IGF2R DENND1A SRSF1 SOD1 CP TNFRSF11A TSPAN3 GPD1L SUMF1 OLFM1 PLAU PPBP PDGFC NOP9 FOLR2 EXTL2 HAGH KLK2 TBC1D30 PYGL AKR1C3 DNER PDGFRL ACSS2 IL18 CPN1 PRKAR2A C16orf89 TRIM29 CPNE3 PDLIM3 F9 LIFR TMEM51 ASL CILP2 CD38 GYG1 MIA2 NDUFA7 MMP23B UBE2L3 MEP1A IFI27 PAPPA2 GALNT18 PCBD1 SMPDL3B SLK PTPRF ADGRG6 GBA1 CDH4 HSPA13 KLHL6 EPCAM RPL23 PTRHD1 FTCD NCSTN SEC16A TFF2 TNFRSF21 NCAM2 CPA1 TSG101 NPY DNASE1L1 RPLP0 ELANE MYCBP IL17RC ITGB2 ARSB CASP14 PPP1R14B TUBA4A COX5A LYPD3 TMEM273 CNN3 DCTN1 DHRS4 LBP SORCS3 HYAL1 CAPN1 TIMM13 HTR7 ECI1 RPS13 EPCIP H1-0 ANGPTL6 PLXNB1 PILRA CAD ARL3 SPTBN1 CNTN6 JAG1 RWDD1 GAS6 TIMP2 TNRC18 RAB25 LRRC15 KLK6 LAG3 SLC3A1 HMGCL FZD7 CRIP1 ADSS2 DNAJB2 COPG1 AHNAK PCDH19 UPK3A CHP1 SF3B2 MED25 YME1L1 CRIPTO
Column: 12883_2025_4623_MOESM2_ESM.xlsx-Sheet1-Supplementary_table_2_Differentially_expressed_proteins

Paper: PMC12882442
